Paper: PMC12204570
Source: Rummagene, which extracts columns of genes from supplementary tables. Genes are given as human symbols even where the study used another organism, and not in the table's order.

Column: pone.0326567.s001.docx-0-Gene_Symbol
Genes (9): H3-3A, RNF11, PPIA, RPL19, PER2, YWHAZ, ACTB, NR1D2, SDHA
